Paper: PMC6231052
Source: Rummagene, which extracts columns of genes from supplementary tables. Genes are given as human symbols even where the study used another organism, and not in the table's order.

Column: main.nxml--Gene_name
Caption: identified with at least four unique peptides in the Atox1 sample, are listed in **Table 1**  Proteins co-immunoprecipitated with Atox1 (using antibody-coupled beads) from HEK293T cells identified by nano-LC MS/MSa. Bold gene names indicate subunits of the APC complex’; italic protein description represent proteins (APC subunits and the regulators CDC20 and CDH1) involved in the cell cycleANAPC1ANAPC7ANAPC3 (CDC27)ANAPC5ANAPC8 (CDC23)SARNPANAPC2ANAPC6 (CDC16)TOMM70ANAPC10ANAPC4MOGSLETMD1NEK2PARP1CDC20CDH1 (FZR1)NEK1ALDH3A2ANAPC16C3orf58FAR1TMPOSLC25A11MARC2OCIAD1PTGES2PHLDB2RPS16SEC22BVDAC1XRCC6
Genes (28): PARP1, OCIAD1, ALDH3A2, ANAPC16, TMPO, PTGES2, SARNP, SEC22B, ANAPC10, MOGS, FAR1, ANAPC7, ANAPC5, ANAPC4, XRCC6, SLC25A11, PHLDB2, RPS16, NEK2, TOMM70, LETMD1, DIPK2A, NEK1, MTARC2, VDAC1, ANAPC2, ANAPC1, CDC20
